Paper: PMC11257501
Source: Rummagene, which extracts columns of genes from supplementary tables. Genes are given as human symbols even where the study used another organism, and not in the table's order.

Column: media-1.xlsx-ExtDataTable1-iBAQ-Extended_Data_Table_1_iBAQ_Scores_for_Figure_1B_and_C_and_Supplementary_Figure_2
Genes (1502): AAAS, AAR2, AATF, ABCD3, ABCF1, ABCF2, ABT1, ACACA, ACACB, ACLY, ACOT8, ACOT9, ACTB, ACTC1, ACTG1, ACTN1, ACTN2, ACTN4, ADAR, ADARB1, ADD1, ADD2, ADH1A, ADNP, AFF1, AFF4, AGK, AGO1, AGO2, AGO3, AGO4, AHCTF1, AHDC1, AIFM1, AKAP1, AKAP8, ALDH18A1, ALDOA, ALG6, ALYREF, AMER1, AMOT, ANAPC10, ANAPC5, ANLN, ANXA11, ANXA2, ANXA6, ANXA7, AP1B1, AP2A1, AP2A2, AP2B1, AP2M1, AP2S1, AP3D1, AP3M1, APC, APC2, APEX1, API5, APTX, AQR, ARCN1, ARID2, ARPC4, ARRB2, ASCC1, ASCC2, ASCC3, ASH1L, ASH2L, ASPM, ASXL2, ATAD2, ATAD5, ATF7, ATF7IP, ATM, ATR, ATRIP, ATRX, ATXN2, AURKA, AURKB, AURKC, AXIN1, BACC1, BAG2, BANP, BAP1, BARD1, BAZ1A, BAZ1B, BAZ2A, BBX, BCAS2, BCCIP, BCL7A, BCOR, BCR, BEND3, BEND7, BICRA, BLK, BLM, BLMH, BMI1, BMS1, BOP1, BPTF, BRAT1, BRCA1, BRCC3, BRD1, BRD2, BRD3, BRD4, BRD7, BRD8, BRD9, BRIP1, BRMS1, BRPF1, BRPF3, BRWD1, BTAF1, BTF3, BTRC, BUB3, BUD13, BUD23, BUD31, C19orf53, C1QBP, C9orf78, CAAP1, CAND1, CAPZB, CARF, CARM1, CASC3, CBLL1, CBX2, CBX3, CBX4, CBX5, CBX6, CBX8, CCAR1, CCAR2, CCDC59, CCDC9, CCNB1, CCNC, CCNH, CCNK, CCNL2, CCNT1, CDC16, CDC20, CDC23, CDC27, CDC40, CDC42BPA, CDC42BPB, CDC45, CDC5L, CDC6, CDC7, CDC73, CDCA2, CDCA5, CDIPT, CDK1, CDK12, CDK13, CDK14, CDK15, CDK16, CDK17, CDK18, CDK2, CDK20, CDK3, CDK4, CDK5, CDK6, CDK7, CDK9, CDY1, CDYL, CEBPZ, CECR2, CELF1, CENPB, CENPC, CENPE, CENPF, CENPI, CENPU, CENPV, CEP55, CETN2, CHAF1A, CHAF1B, CHD1, CHD2, CHD3, CHD4, CHD5, CHD6, CHD7, CHD8, CHD9, CHEK1, CHERP, CILK1, CIRBP, CIRSR, CIZ1, CKAP2, CKAP4, CKAP5, CLINT1, CLK1, CLK2, CLK3, CLK4, CLN6, CLP1, CLPB, CLSPN, CMC1, CMC2, CMTR1, CNOT1, COIL, COPA, COPB1, CPNE2, CPNE3, CPNE4, CPNE5, CPNE6, CPNE7, CPNE8, CPNE9, CPSF1, CPSF2, CPSF3, CPSF4, CPSF6, CPSF7, CPVL, CREB1, CSDE1, CSE1L, CSNK2B, CSRP2, CSTF1, CSTF2, CSTF3, CTBP2, CTCF, CTR9, CUL1, CUL2, CUL4A, CUL4B, CUX1, CUX2, CWC15, CWC22, CWC25, CWC27, CWF19L1, CXXC1, DACH1, DACH2, DAPK3, DAXX, DBR1, DCAF7, DCLK3, DCUN1D5, DDB1, DDB2, DDOST, DDX1, DDX10, DDX11, DDX17, DDX18, DDX20, DDX21, DDX23, DDX24, DDX27, DDX31, DDX3X, DDX3Y, DDX41, DDX42, DDX46, DDX47, DDX49, DDX5, DDX50, DDX51, DDX52, DDX54, DDX55, DDX56, DDX6, DEK, DERL1, DGCR8, DHCR7, DHX15, DHX16, DHX29, DHX30, DHX33, DHX34, DHX35, DHX36, DHX37, DHX38, DHX40, DHX57, DHX8, DHX9, DIDO1, DIS3, DKC1, DLD, DLX1, DLX2, DLX5, DMAP1, DNA2, DNMT1, DOCK6, DOCK7, DOT1L, DRG1, DSG1, DSG2, DTL, EBF2, EBF3, EBNA1BP2, EBP, ECT2, EDC4, EED, EEF1G, EEF2, EHMT1, EHMT2, EID3, EIF3A, EIF3D, EIF3E, EIF3I, ELAVL1, ELL, ELOA, ELOB, ELOC, EMD, EME1, EMG1, EMSY, ENTR1, EP300, EP400, EPC1, EPC2, EPPK1, ERCC1, ERCC2, ERCC3, ERCC4, ERCC6, ERH, ESCO1, ESCO2, ESF1, ESRRA, ESRRB, ESRRG, ESS2, ESYT1, ESYT2, ETV6, EWSR1, EXO1, EYA4, EZH2, FADS2, FAF2, FANCA, FANCB, FANCI, FANCM, FARP1, FARP2, FAS, FBRS, FBXO11, FBXO22, FBXO3, FBXW11, FCF1, FEN1, FGF12, FGF13, FGFR1, FGFR3, FGFR4, FGR, FHL1, FKBP3, FLNA, FLNB, FLNC, FLOT1, FLOT2, FMR1, FNBP4, FOXC1, FOXC2, FOXF1, FOXF2, FOXK1, FREM2, FRG1, FUBP1, FUBP3, FUS, FXR1, FXR2, FYN, FYTTD1, G2E3, G3BP1, G3BP2, GAN, GAR1, GATD1, GCC2, GCFC2, GFAP, GLIPR2, GLRX3, GLYR1, GMCL1, GMCL2, GNAI1, GNAI2, GNAI3, GNAL, GNAO1, GNAT1, GNL3, GNL3L, GPC4, GPKOW, GPS2, GRB2, GRSF1, GRWD1, GSE1, GTF2I, GTPBP4, GTSE1, H1-0, H1-10, H2AC25, H2AX, H2AZ2, HACD3, HAT1, HAX1, HBS1L, HCFC1, HCFC2, HCK, HDAC1, HDAC2, HDAC3, HELLS, HERC2, HERC3, HERC5, HIC2, HIRA, HJURP, HLTF, HM13, HMGA1, HMGB1, HMGB2, HMMR, HNF4G, HNRNPC, HNRNPD, HNRNPF, HNRNPK, HNRNPL, HNRNPM, HNRNPR, HNRNPU, HOMEZ, HPRT1, HSD17B10, HSPA9, HSPB1, HSPB8, ICE1, ICE2, IFRD2, ILF2, ILF3, ILKAP, IMP3, IMP4, ING2, ING3, ING5, INO80, INTS10, INTS11, INTS12, INTS5, INTS7, INTS8, INTS9, IPO5, IPO7, IRS4, ISY1, ITCH, ITGAL, ITGAM, ITPR2, IWS1, JPH1, JUN, KAT2A, KAT2B, KAT5, KAT6A, KAT6B, KAT7, KAT8, KDM1A, KDM1B, KDM2A, KDM2B, KDM3A, KDM3B, KDM5A, KDM5B, KDM5C, KDM5D, KDM6A, KDM6B, KEAP1, KHSRP, KIF14, KIF22, KIF23, KIF2A, KIF2C, KIF4A, KIF4B, KIFC1, KIN, KLHL7, KMT2A, KMT2B, KMT2C, KMT2D, KNL1, KNOP1, KPNB1, KRI1, KRR1, KRT7, KRT8, KRT84, KTN1, LACTB, LARP1, LARP4, LARP7, LAS1L, LBR, LCK, LCOR, LDB1, LEMD3, LENG1, LENG8, LEO1, LIMA1, LIN9, LLPH, LMNA, LMNB1, LMNB2, LRCH2, LRIF1, LRWD1, LSG1, LSM11, LSM12, LSM2, LSM3, LSM4, LSM6, LSM8, LTV1, LUC7L, LUZP1, LYAR, LYN, LZTS1, LZTS2, MACF1, MAGOHB, MAGT1, MAK, MAK16, MAP4, MARK1, MARK2, MARK3, MAST1, MAST2, MAST3, MAST4, MASTL, MATR3, MAU2, MAZ, MBD2, MBD3, MBD4, MBD6, MBNL1, MBTD1, MCCC2, MCM10, MCM2, MCM3, MCM3AP, MCM4, MCM5, MCM6, MCM7, MCM9, MCMBP, MCRS1, MDC1, MDN1, MEAF6, MED1, MED12, MED13, MED14, MED16, MED17, MED19, MED20, MED23, MED26, MED27, MED30, MED4, MED6, MED8, MELK, MEN1, MEPCE, MEX3A, MEX3B, MEX3C, MEX3D, MFAP1, MGST1, MGST3, MINK1, MKRN2, MLF2, MLH1, MLLT1, MLLT10, MLLT6, MORC1, MORC2, MORC3, MORC4, MOV10, MOXD1, MPDZ, MPHOSPH10, MPRIP, MRE11, MRGBP, MRTO4, MSH2, MSH3, MSH6, MSL1, MSL2, MT-CO2, MT-CYB, MTA1, MTA2, MTA3, MTBP, MTCH1, MTDH, MTF2, MTREX, MUS81, MYC, MYEF2, MYH10, MYH11, MYH14, MYH9, MYL6, MYL6B, MYO1A, MYO1B, MYO1C, MYO1D, MYO1G, MYO5A, NAA40, NACC1, NAF1, NAT10, NBN, NCBP1, NCBP2, NCBP3, NCLN, NCOA5, NCOR1, NCOR2, NDC1, NEFH, NEFL, NEFM, NELFA, NELFE, NEMF, NF1, NFIC, NFIX, NFRKB, NGDN, NHP2, NIP7, NIPBL, NKAP, NKAPL, NKRF, NKTR, NLE1, NMD3, NME2, NMT1, NOB1, NOC2L, NOC3L, NOC4L, NOL10, NOL11, NOL12, NOL6, NOL7, NOL8, NOL9, NOLC1, NOM1, NONO, NOP14, NOP16, NOP2, NOP53, NOP56, NOP58, NOP9, NOSIP, NPAT, NPM1, NPM3, NRDE2, NSA2, NSD1, NSD2, NSD3, NSMCE3, NSMCE4A, NSRP1, NSUN2, NSUN5, NTPCR, NUDT16L1, NUDT21, NUFIP2, NUMA1, NUP37, NUP42, NUP50, NUP54, NUP58, NUP62, NUP85, NUP88, NUP93, NUP98, NUSAP1, NVL, NXF1, NXT1, NXT2, OBSL1, OGDHL, OGT, ORC1, ORC2, ORC3, ORC5, ORC6, PA2G4, PABPC1, PABPC3, PABPC4, PABPC5, PABPN1, PAF1, PALS1, PARD3, PARG, PARN, PARP1, PARP12, PARP2, PATZ1, PBRM1, PBX1, PBX2, PBX3, PCBP1, PCBP2, PCF11, PCGF1, PCGF2, PCGF3, PCGF5, PCGF6, PCID2, PCM1, PCNA, PDCD11, PDCD6, PDCD7, PDS5A, PDS5B, PEF1, PELO, PELP1, PGAM5, PHAX, PHB1, PHB2, PHC1, PHC2, PHC3, PHF10, PHF12, PHF14, PHF2, PHF3, PHF5A, PHF6, PHF8, PHGDH, PHIP, PHRF1, PI4KA, PIAS1, PIAS2, PIAS3, PIGT, PIN1, PINX1, PKP2, PKP4, PLEC, PLIN1, PLK1, PLOD1, PLRG1, PML, PNISR, PNKP, PNO1, POGZ, POLDIP3, POLR1C, POLR1D, POLR1E, POLR1F, POLR1G, POLR2A, POLR2B, POLR2C, POLR2G, POLR3B, POLR3C, POP1, POP4, POP5, POP7, POTEE, POTEI, POTEJ, PPIA, PPIB, PPIE, PPIG, PPIH, PPIL1, PPIL2, PPIL3, PPIL4, PPM1G, PPME1, PPP1CA, PPP1CB, PPP1R12A, PPP1R3A, PPWD1, PQBP1, PRAME, PRC1, PRCC, PRDM2, PRDX1, PRDX2, PRDX4, PRDX6, PREX1, PRKDC, PRKRA, PRMT1, PRPF19, PRPF3, PRPF31, PRR12, PRR14, PRR3, PSIP1, PSMD2, PSME3, PSPC1, PTBP1, PTBP2, PTBP3, PTCD3, PTH, PTK6, PTPRB, PUF60, PUM1, PUM2, PUM3, PURA, PWP1, PWP2, PXK, PYCR2, QKI, QSER1, RAB10, RAB12, RAB13, RAB14, RAB18, RAB1A, RAB1B, RAB21, RAB29, RAB2A, RAB2B, RAB30, RAB35, RAB37, RAB43, RAB4A, RAB4B, RAB5A, RAB5B, RAB5C, RAB7A, RAB8A, RAB8B, RAB9A, RAB9B, RABL3, RACK1, RAD18, RAD21, RAD50, RAD54L2, RADX, RAI1, RAI14, RALY, RAN, RAP1B, RAP2A, RAP2B, RAP2C, RB1, RBBP4, RBBP5, RBBP6, RBBP7, RBBP8, RBM10, RBM12, RBM14, RBM15, RBM17, RBM19, RBM22, RBM23, RBM25, RBM26, RBM27, RBM28, RBM3, RBM33, RBM34, RBM39, RBM4, RBM41, RBM42, RBM45, RBM4B, RBM5, RBM6, RBM7, RBM8A, RBMS1, RBMS3, RBMX, RBMX2, RBP2, RBPJ, RC3H1, RC3H2, RCC1, RCC2, RCL1, RCOR1, RCOR2, RCOR3, RECQL4, RECQL5, REXO1, REXO4, RFC1, RFC2, RFC3, RFC4, RFC5, RFX1, RFX3, RFX5, RGPD2, RGPD3, RGPD8, RGS11, RHOT2, RIF1, RING1, RIOK1, RIOX1, RIOX2, RLF, RMI1, RMI2, RMP64, RNF20, RNF40, RNPC3, RNPS1, RO60, RPA1, RPA2, RPF2, RPIA, RPL14, RPN1, RPN2, RPP14, RPP25, RPP30, RPP38, RPP40, RPRD2, RPS19BP1, RRAS2, RRBP1, RREB1, RRN3, RRP1, RRP12, RRP15, RRP1B, RRP7A, RRP8, RRS1, RSBN1, RSL24D1, RSRC1, RSRC2, RTCB, RTF1, RTRAF, RXRA, RXRB, RXRG, SAFB, SAFB2, SALL1, SALL2, SALL3, SAMD1, SAP18, SARNP, SART3, SATB1, SATB2, SCAF8, SCMH1, SCML2, SCRIB, SEC13, SEC63, SELENOH, SENP1, SENP3, SENP6, SENP7, SETD2, SETX, SF3A1, SF3A2, SF3A3, SF3B1, SF3B2, SF3B3, SF3B4, SF3B5, SF3B6, SFPQ, SFXN1, SGF29, SGO2, SHPRH, SIMC1, SIN3A, SIN3B, SIX2, SKI, SKIC2, SKIC3, SKIC8, SLC25A10, SLC33A2, SLIT2, SLTM, SLU7, SLX4, SMAD2, SMAD3, SMAD4, SMAD9, SMARCB1, SMC1A, SMC2, SMC3, SMC4, SMC5, SMC6, SMNDC1, SMU1, SND1, SNIP1, SNRPA, SNRPD1, SNRPD2, SNRPD3, SNW1, SNX9, SOAT1, SON, SPCS1, SPCS2, SPCS3, SPEN, SPIN1, SPIN3, SPOP, SPTBN1, SPTLC2, SRBD1, SRC, SRCAP, SREK1, SRP14, SRP72, SRPK1, SRPK2, SRPK3, SRPRA, SRPRB, SRRM1, SRRM2, SRRT, SRSF1, SRSF2, SRSF3, SRSF4, SRSF5, SRSF6, SRSF7, SRSF8, SRSF9, SSBP1, SSRP1, STAG1, STAG2, STAU1, STAU2, STRAP, STRBP, STT3A, STT3B, SUDS3, SUGP1, SUGP2, SUMO1, SUN1, SUN2, SUPT5H, SUPT6H, SURF4, SURF6, SUZ12, SYF2, SYMPK, SYNE1, SYNE2, TADA1, TADA3, TAF1, TAF12, TAF15, TAF1B, TAF1C, TAF1L, TAF2, TAF3, TAF4, TAF4B, TAF5, TAF5L, TAF6, TAF6L, TAF7, TAF8, TAF9, TAF9B, TARBP2, TASOR, TASP1, TBL1X, TBL1Y, TBL2, TBL3, TBP, TBPL2, TCAF1, TCEA1, TCF12, TCF20, TDRD3, TECR, TENT4B, TERF1, TERF2, TET1, TEX10, TFAM, TFAP2E, TFCP2, TFDP1, TFDP2, TGS1, THAP4, THOC1, THOC2, THOC3, THOC5, THOC6, THOC7, THYN1, TIA1, TIAL1, TICRR, TIGD2, TIMM50, TJP2, TKT, TLE1, TLE3, TLE4, TLK1, TLK2, TMA16, TMCO1, TMOD3, TNIK, TNPO1, TNPO2, TNPO3, TOE1, TOMM40, TONSL, TOP1, TOP2A, TOP2B, TOP3A, TOP3B, TOX, TOX2, TOX3, TOX4, TP53, TPM3, TPR, TPX2, TRA2A, TRA2B, TRAF7, TRAIP, TRAM1, TRIM24, TRIM28, TRIP12, TRIR, TRMT1, TRMT1L, TRMT6, TRMT61A, TRRAP, TSEN34, TSR1, TTC14, TTF1, TTF2, TTK, TUFM, TWNK, U2AF1, U2AF2, U2SURP, UACA, UBA1, UBAC2, UBB, UBE2I, UBE2S, UBN1, UBN2, UBP1, UBQLN2, UBR5, UBTF, UFD1, UHRF1, UHRF2, UIMC1, UPF1, UQCR10, UQCRC2, URB2, USF2, UTP11, UTP15, UTP18, UTP20, UTP23, UTP25, UTP3, UTP4, UTP6, UTY, VAPA, VAPB, VDAC1, VDAC2, VDAC3, VEZF1, VPS72, VRK1, VRK2, VRK3, WAC, WAPL, WBP11, WBP4, WDCP, WDHD1, WDR12, WDR18, WDR25, WDR26, WDR3, WDR33, WDR36, WDR43, WDR46, WDR48, WDR5, WDR6, WDR70, WDR75, WDR76, WDR77, WDR82, WDR83, WIZ, WRAP53, WRN, WWP1, WWP2, XAB2, XPC, XPO1, XPO5, XPO6, XRCC1, XRCC5, XRCC6, XRN1, XRN2, YJU2, YLPM1, ZBED4, ZBED5, ZBTB2, ZC3H4, ZC3H8, ZC3HC1, ZCRB1, ZDBF2, ZFHX3, ZFP42, ZFP62, ZFR, ZGPAT, ZHX1, ZHX2, ZIC3, ZMYM1, ZMYM2, ZMYM3, ZMYM4, ZNF22, ZNF24, ZNF28, ZNF30, ZNF48, ZNF66, ZNF90, ZNF92, ZW10, ZZZ3

Column: media-1.xlsx-ExtDataTable2-StatsFig1B-Extended_Data_Table_2_statistics_for_Fig_1B_sgLTR_vs_sgNS; media-1.xlsx-ExtDataTable3-StatsFig1C-Extended_Data_Table_3_Statistics_for_Fig_1C_sgLTR_vs_sgNS
Genes (1496): AAAS, AAR2, AATF, ABCD3, ABCF1, ABCF2, ABT1, ACACA, ACACB, ACLY, ACOT8, ACOT9, ACTC1, ACTN1, ACTN2, ACTN4, ADAR, ADARB1, ADD1, ADD2, ADH1A, ADNP, AFF1, AFF4, AGK, AGO1, AGO2, AGO3, AGO4, AHCTF1, AHDC1, AIFM1, AKAP1, AKAP8, ALDH18A1, ALDOA, ALG6, ALYREF, AMER1, AMOT, ANAPC10, ANAPC5, ANLN, ANXA11, ANXA2, ANXA6, ANXA7, AP1B1, AP2A1, AP2A2, AP2B1, AP2M1, AP2S1, AP3D1, AP3M1, APC, APC2, APEX1, API5, APTX, AQR, ARCN1, ARID2, ARPC4, ARRB2, ASCC1, ASCC2, ASCC3, ASH1L, ASH2L, ASPM, ASXL2, ATAD2, ATAD5, ATF7, ATF7IP, ATM, ATR, ATRIP, ATRX, ATXN2, AURKA, AURKB, AURKC, AXIN1, BACC1, BAG2, BANP, BAP1, BARD1, BAZ1A, BAZ1B, BAZ2A, BBX, BCAS2, BCCIP, BCL7A, BCOR, BCR, BEND3, BEND7, BICRA, BLK, BLM, BLMH, BMI1, BMS1, BOP1, BPTF, BRAT1, BRCA1, BRCC3, BRD1, BRD2, BRD3, BRD4, BRD7, BRD8, BRD9, BRIP1, BRMS1, BRPF1, BRPF3, BRWD1, BTAF1, BTF3, BTRC, BUB3, BUD13, BUD23, BUD31, C19orf53, C1QBP, C9orf78, CAAP1, CAND1, CAPZB, CARF, CARM1, CASC3, CBLL1, CBX2, CBX3, CBX4, CBX5, CBX6, CBX8, CCAR1, CCAR2, CCDC59, CCDC9, CCNB1, CCNC, CCNH, CCNK, CCNL2, CCNT1, CDC16, CDC20, CDC23, CDC27, CDC40, CDC42BPA, CDC42BPB, CDC45, CDC5L, CDC6, CDC7, CDC73, CDCA2, CDCA5, CDIPT, CDK1, CDK12, CDK13, CDK14, CDK15, CDK16, CDK17, CDK18, CDK2, CDK20, CDK3, CDK4, CDK5, CDK6, CDK7, CDK9, CDY1, CDYL, CEBPZ, CECR2, CELF1, CENPB, CENPC, CENPE, CENPF, CENPI, CENPU, CENPV, CEP55, CETN2, CHAF1A, CHAF1B, CHD1, CHD2, CHD3, CHD4, CHD5, CHD6, CHD7, CHD8, CHD9, CHEK1, CHERP, CILK1, CIRBP, CIRSR, CIZ1, CKAP2, CKAP4, CKAP5, CLINT1, CLK1, CLK2, CLK3, CLK4, CLN6, CLP1, CLPB, CLSPN, CMC1, CMC2, CMTR1, CNOT1, COIL, COPA, COPB1, CPNE2, CPNE3, CPNE4, CPNE5, CPNE6, CPNE7, CPNE8, CPNE9, CPSF1, CPSF2, CPSF3, CPSF4, CPSF6, CPSF7, CPVL, CREB1, CSDE1, CSE1L, CSNK2B, CSRP2, CSTF1, CSTF2, CSTF3, CTBP2, CTCF, CTR9, CUL1, CUL2, CUL4A, CUL4B, CUX1, CUX2, CWC15, CWC22, CWC25, CWC27, CWF19L1, CXXC1, DACH1, DACH2, DAPK3, DAXX, DBR1, DCAF7, DCLK3, DCUN1D5, DDB1, DDB2, DDOST, DDX1, DDX10, DDX11, DDX17, DDX18, DDX20, DDX21, DDX23, DDX24, DDX27, DDX31, DDX3X, DDX3Y, DDX41, DDX42, DDX46, DDX47, DDX49, DDX5, DDX50, DDX51, DDX52, DDX54, DDX55, DDX56, DDX6, DEK, DERL1, DGCR8, DHCR7, DHX15, DHX16, DHX29, DHX30, DHX33, DHX34, DHX35, DHX36, DHX37, DHX38, DHX40, DHX57, DHX8, DHX9, DIDO1, DIS3, DKC1, DLD, DLX1, DLX2, DLX5, DMAP1, DNA2, DNMT1, DOCK6, DOCK7, DOT1L, DRG1, DSG1, DSG2, DTL, EBF2, EBF3, EBNA1BP2, EBP, ECT2, EDC4, EED, EEF1G, EEF2, EHMT1, EHMT2, EID3, EIF3A, EIF3D, EIF3E, EIF3I, ELAVL1, ELL, ELOA, ELOB, ELOC, EMD, EME1, EMG1, EMSY, ENTR1, EP300, EP400, EPC1, EPC2, EPPK1, ERCC1, ERCC2, ERCC3, ERCC4, ERCC6, ERH, ESCO1, ESCO2, ESF1, ESRRA, ESRRB, ESRRG, ESS2, ESYT1, ESYT2, ETV6, EWSR1, EXO1, EYA4, EZH2, FADS2, FAF2, FANCA, FANCB, FANCI, FANCM, FARP1, FARP2, FAS, FBRS, FBXO11, FBXO22, FBXO3, FBXW11, FCF1, FEN1, FGF12, FGF13, FGFR1, FGFR3, FGFR4, FGR, FHL1, FKBP3, FLNA, FLNB, FLNC, FLOT1, FLOT2, FMR1, FNBP4, FOXC1, FOXC2, FOXF1, FOXF2, FOXK1, FREM2, FRG1, FUBP1, FUBP3, FUS, FXR1, FXR2, FYN, FYTTD1, G2E3, G3BP1, G3BP2, GAN, GAR1, GATD1, GCC2, GCFC2, GFAP, GLIPR2, GLRX3, GLYR1, GMCL1, GMCL2, GNAI1, GNAI2, GNAI3, GNAL, GNAO1, GNAT1, GNL3, GNL3L, GPC4, GPKOW, GPS2, GRB2, GRSF1, GRWD1, GSE1, GTF2I, GTPBP4, GTSE1, H1-0, H1-10, H2AC25, H2AX, H2AZ2, HACD3, HAT1, HAX1, HBS1L, HCFC1, HCFC2, HCK, HDAC1, HDAC2, HDAC3, HELLS, HERC2, HERC3, HERC5, HIC2, HIRA, HJURP, HLTF, HMGA1, HMGB1, HMGB2, HMMR, HNF4G, HNRNPD, HNRNPF, HNRNPK, HNRNPL, HNRNPM, HNRNPR, HNRNPU, HOMEZ, HPRT1, HSD17B10, HSPA9, HSPB1, HSPB8, ICE1, ICE2, IFRD2, ILF2, ILF3, ILKAP, IMP3, IMP4, ING2, ING3, ING5, INO80, INTS10, INTS11, INTS12, INTS5, INTS7, INTS8, INTS9, IPO5, IPO7, IRS4, ISY1, ITCH, ITGAL, ITGAM, ITPR2, IWS1, JPH1, JUN, KAT2A, KAT2B, KAT5, KAT6A, KAT6B, KAT7, KAT8, KDM1A, KDM1B, KDM2A, KDM2B, KDM3A, KDM3B, KDM5A, KDM5B, KDM5C, KDM5D, KDM6A, KDM6B, KEAP1, KHSRP, KIF14, KIF22, KIF23, KIF2A, KIF2C, KIF4A, KIF4B, KIFC1, KIN, KLHL7, KMT2A, KMT2B, KMT2C, KMT2D, KNL1, KNOP1, KPNB1, KRI1, KRR1, KRT7, KRT8, KRT84, KTN1, LACTB, LARP1, LARP4, LARP7, LAS1L, LBR, LCK, LCOR, LDB1, LEMD3, LENG1, LENG8, LEO1, LIMA1, LIN9, LLPH, LMNA, LMNB1, LMNB2, LRCH2, LRIF1, LRWD1, LSG1, LSM11, LSM12, LSM2, LSM3, LSM4, LSM6, LSM8, LTV1, LUC7L, LUZP1, LYAR, LYN, LZTS1, LZTS2, MACF1, MAGOHB, MAGT1, MAK, MAK16, MAP4, MARK1, MARK2, MARK3, MAST1, MAST2, MAST3, MAST4, MASTL, MATR3, MAU2, MAZ, MBD2, MBD3, MBD4, MBD6, MBNL1, MBTD1, MCCC2, MCM10, MCM2, MCM3, MCM3AP, MCM4, MCM5, MCM6, MCM7, MCM9, MCMBP, MCRS1, MDC1, MDN1, MEAF6, MED1, MED12, MED13, MED14, MED16, MED17, MED19, MED20, MED23, MED26, MED27, MED30, MED4, MED6, MED8, MELK, MEN1, MEPCE, MEX3A, MEX3B, MEX3C, MEX3D, MFAP1, MGST1, MGST3, MINK1, MKRN2, MLF2, MLH1, MLLT1, MLLT10, MLLT6, MORC1, MORC2, MORC3, MORC4, MOV10, MOXD1, MPDZ, MPHOSPH10, MPRIP, MRE11, MRGBP, MRTO4, MSH2, MSH3, MSH6, MSL1, MSL2, MT-CO2, MT-CYB, MTA1, MTA2, MTA3, MTBP, MTCH1, MTDH, MTF2, MTREX, MUS81, MYC, MYEF2, MYH10, MYH11, MYH14, MYH9, MYL6, MYL6B, MYO1A, MYO1B, MYO1C, MYO1D, MYO1G, MYO5A, NAA40, NACC1, NAF1, NAT10, NBN, NCBP1, NCBP2, NCBP3, NCLN, NCOA5, NCOR1, NCOR2, NDC1, NEFH, NEFL, NEFM, NELFA, NELFE, NEMF, NF1, NFIC, NFIX, NFRKB, NGDN, NHP2, NIP7, NIPBL, NKAP, NKAPL, NKRF, NKTR, NLE1, NMD3, NME2, NMT1, NOB1, NOC2L, NOC3L, NOC4L, NOL10, NOL11, NOL12, NOL6, NOL7, NOL8, NOL9, NOLC1, NOM1, NONO, NOP14, NOP16, NOP2, NOP53, NOP56, NOP58, NOP9, NOSIP, NPAT, NPM3, NRDE2, NSA2, NSD1, NSD2, NSD3, NSMCE3, NSMCE4A, NSRP1, NSUN2, NSUN5, NTPCR, NUDT16L1, NUDT21, NUFIP2, NUMA1, NUP37, NUP42, NUP50, NUP54, NUP58, NUP62, NUP85, NUP88, NUP93, NUP98, NUSAP1, NVL, NXF1, NXT1, NXT2, OBSL1, OGDHL, OGT, ORC1, ORC2, ORC3, ORC5, ORC6, PA2G4, PABPC1, PABPC3, PABPC4, PABPC5, PABPN1, PAF1, PALS1, PARD3, PARG, PARN, PARP1, PARP12, PARP2, PATZ1, PBRM1, PBX1, PBX2, PBX3, PCBP1, PCBP2, PCF11, PCGF1, PCGF2, PCGF3, PCGF5, PCGF6, PCID2, PCM1, PCNA, PDCD11, PDCD6, PDCD7, PDS5A, PDS5B, PEF1, PELO, PELP1, PGAM5, PHAX, PHB1, PHB2, PHC1, PHC2, PHC3, PHF10, PHF12, PHF14, PHF2, PHF3, PHF5A, PHF6, PHF8, PHGDH, PHIP, PHRF1, PI4KA, PIAS1, PIAS2, PIAS3, PIGT, PIN1, PINX1, PKP2, PKP4, PLEC, PLIN1, PLK1, PLOD1, PLRG1, PML, PNISR, PNKP, PNO1, POGZ, POLDIP3, POLR1C, POLR1D, POLR1E, POLR1F, POLR1G, POLR2A, POLR2B, POLR2C, POLR2G, POLR3B, POLR3C, POP1, POP4, POP5, POP7, POTEE, POTEI, POTEJ, PPIA, PPIB, PPIE, PPIG, PPIH, PPIL1, PPIL2, PPIL3, PPIL4, PPM1G, PPME1, PPP1CA, PPP1CB, PPP1R12A, PPP1R3A, PPWD1, PQBP1, PRAME, PRC1, PRCC, PRDM2, PRDX1, PRDX2, PRDX4, PRDX6, PREX1, PRKDC, PRKRA, PRMT1, PRPF19, PRPF3, PRPF31, PRR12, PRR14, PRR3, PSIP1, PSMD2, PSME3, PSPC1, PTBP1, PTBP2, PTBP3, PTCD3, PTH, PTK6, PTPRB, PUF60, PUM1, PUM2, PUM3, PURA, PWP1, PWP2, PXK, PYCR2, QKI, QSER1, RAB10, RAB12, RAB13, RAB14, RAB18, RAB1A, RAB1B, RAB21, RAB29, RAB2A, RAB2B, RAB30, RAB35, RAB37, RAB43, RAB4A, RAB4B, RAB5A, RAB5B, RAB5C, RAB7A, RAB8A, RAB8B, RAB9A, RAB9B, RABL3, RACK1, RAD18, RAD21, RAD50, RAD54L2, RADX, RAI1, RAI14, RALY, RAN, RAP1B, RAP2A, RAP2B, RAP2C, RB1, RBBP4, RBBP5, RBBP6, RBBP7, RBBP8, RBM10, RBM12, RBM14, RBM15, RBM17, RBM19, RBM22, RBM23, RBM25, RBM26, RBM27, RBM28, RBM3, RBM33, RBM34, RBM39, RBM4, RBM41, RBM42, RBM45, RBM4B, RBM5, RBM6, RBM7, RBM8A, RBMS1, RBMS3, RBMX, RBMX2, RBP2, RBPJ, RC3H1, RC3H2, RCC1, RCC2, RCL1, RCOR1, RCOR2, RCOR3, RECQL4, RECQL5, REXO1, REXO4, RFC1, RFC2, RFC3, RFC4, RFC5, RFX1, RFX3, RFX5, RGPD2, RGPD3, RGPD8, RGS11, RHOT2, RIF1, RING1, RIOK1, RIOX1, RIOX2, RLF, RMI1, RMI2, RMP64, RNF20, RNF40, RNPC3, RNPS1, RO60, RPA1, RPA2, RPF2, RPIA, RPL14, RPN1, RPN2, RPP14, RPP25, RPP30, RPP38, RPP40, RPRD2, RPS19BP1, RRAS2, RRBP1, RREB1, RRN3, RRP1, RRP12, RRP15, RRP1B, RRP7A, RRP8, RRS1, RSBN1, RSL24D1, RSRC1, RSRC2, RTCB, RTF1, RTRAF, RXRA, RXRB, RXRG, SAFB, SAFB2, SALL1, SALL2, SALL3, SAMD1, SAP18, SARNP, SART3, SATB1, SATB2, SCAF8, SCMH1, SCML2, SCRIB, SEC13, SEC63, SELENOH, SENP1, SENP3, SENP6, SENP7, SETD2, SETX, SF3A1, SF3A2, SF3A3, SF3B1, SF3B2, SF3B3, SF3B4, SF3B5, SF3B6, SFPQ, SFXN1, SGF29, SGO2, SHPRH, SIMC1, SIN3A, SIN3B, SIX2, SKI, SKIC2, SKIC3, SKIC8, SLC25A10, SLC33A2, SLIT2, SLTM, SLU7, SLX4, SMAD2, SMAD3, SMAD4, SMAD9, SMARCB1, SMC1A, SMC2, SMC3, SMC4, SMC5, SMC6, SMNDC1, SMU1, SND1, SNIP1, SNRPA, SNRPD2, SNRPD3, SNW1, SNX9, SOAT1, SON, SPCS1, SPCS2, SPCS3, SPEN, SPIN1, SPIN3, SPOP, SPTBN1, SPTLC2, SRBD1, SRC, SRCAP, SREK1, SRP14, SRP72, SRPK1, SRPK2, SRPK3, SRPRA, SRPRB, SRRM1, SRRM2, SRRT, SRSF1, SRSF2, SRSF3, SRSF4, SRSF5, SRSF6, SRSF7, SRSF8, SRSF9, SSBP1, SSRP1, STAG1, STAG2, STAU1, STAU2, STRAP, STRBP, STT3A, STT3B, SUDS3, SUGP1, SUGP2, SUMO1, SUN1, SUN2, SUPT5H, SUPT6H, SURF4, SURF6, SUZ12, SYF2, SYMPK, SYNE1, SYNE2, TADA1, TADA3, TAF1, TAF12, TAF15, TAF1B, TAF1C, TAF1L, TAF2, TAF3, TAF4, TAF4B, TAF5, TAF5L, TAF6, TAF6L, TAF7, TAF8, TAF9, TAF9B, TARBP2, TASOR, TASP1, TBL1X, TBL1Y, TBL2, TBL3, TBP, TBPL2, TCAF1, TCEA1, TCF12, TCF20, TDRD3, TECR, TENT4B, TERF1, TERF2, TET1, TEX10, TFAM, TFAP2E, TFCP2, TFDP1, TFDP2, TGS1, THAP4, THOC1, THOC2, THOC3, THOC5, THOC6, THOC7, THYN1, TIA1, TIAL1, TICRR, TIGD2, TIMM50, TJP2, TKT, TLE1, TLE3, TLE4, TLK1, TLK2, TMA16, TMCO1, TMOD3, TNIK, TNPO1, TNPO2, TNPO3, TOE1, TOMM40, TONSL, TOP1, TOP2A, TOP2B, TOP3A, TOP3B, TOX, TOX2, TOX3, TOX4, TP53, TPM3, TPR, TPX2, TRA2A, TRA2B, TRAF7, TRAIP, TRAM1, TRIM24, TRIM28, TRIP12, TRIR, TRMT1, TRMT1L, TRMT6, TRMT61A, TRRAP, TSEN34, TSR1, TTC14, TTF1, TTF2, TTK, TUFM, TWNK, U2AF1, U2AF2, U2SURP, UACA, UBA1, UBAC2, UBB, UBE2I, UBE2S, UBN1, UBN2, UBP1, UBQLN2, UBR5, UBTF, UFD1, UHRF1, UHRF2, UIMC1, UPF1, UQCR10, UQCRC2, URB2, USF2, UTP11, UTP15, UTP18, UTP20, UTP23, UTP25, UTP3, UTP4, UTP6, UTY, VAPA, VAPB, VDAC1, VDAC2, VDAC3, VEZF1, VPS72, VRK1, VRK2, VRK3, WAC, WAPL, WBP11, WBP4, WDCP, WDHD1, WDR12, WDR18, WDR25, WDR26, WDR3, WDR33, WDR36, WDR43, WDR46, WDR48, WDR5, WDR6, WDR70, WDR75, WDR76, WDR77, WDR82, WDR83, WIZ, WRAP53, WRN, WWP1, WWP2, XAB2, XPC, XPO1, XPO5, XPO6, XRCC1, XRCC5, XRCC6, XRN1, XRN2, YJU2, YLPM1, ZBED4, ZBED5, ZBTB2, ZC3H4, ZC3H8, ZC3HC1, ZCRB1, ZDBF2, ZFHX3, ZFP42, ZFP62, ZFR, ZGPAT, ZHX1, ZHX2, ZIC3, ZMYM1, ZMYM2, ZMYM3, ZMYM4, ZNF22, ZNF24, ZNF28, ZNF30, ZNF48, ZNF66, ZNF90, ZNF92, ZW10, ZZZ3
